Paper: PMC13537955
Gene lists read by software from the paper's tables and supplementary files (Rummagene). Names were converted to human gene symbols, whatever the organism studied; row order is not kept.

Column: DataSheet3.csv--Regulator
Genes (1198): AARS1, AATF, ABCC3, ABCE1, ABCF1, ABCF2, ACACA, ACADVL, ACAP1, ACAT1, ACIN1, ACLY, ACO2, ACP1, ACTB, ACTR3, ADAR, ADARB1, ADARB2, AGK, AGO2, AGPS, AHCTF1, AHCY, AHNAK, AHSA1, AICDA, AIFM1, AIMP1, AIMP2, AIRIM, AKAP17A, AKR1B1, AKR1B15, ALDH18A1, ALDOA, ALKBH1, ALKBH2, ALKBH3, ALYREF, ANKHD1, ANKRD17, ANXA2, ANXA6, AP2A1, AP2B1, AP2M1, AP3B1, AP3D1, APEX1, API5, APOBEC3B, APOBEC3C, APOBEC3D, APOBEC3G, AQR, ARCN1, ARF1, ARF3, ARF4, ARGLU1, ARHGAP17, ARHGAP4, ARHGEF1, ARHGEF2, ARPC2, ASCC3, ASNS, ATAD3A, ATAD5, ATIC, ATM, ATP2A2, ATP5F1A, ATP5F1B, ATP5F1C, ATP5MG, ATP5PB, ATP5PD, ATP5PO, ATR, ATRX, ATXN2, AURKA, AURKB, BAZ1B, BAZ2A, BCLAF1, BLM, BMS1, BOP1, BRCA1, BRCA2, BRD2, BRD4, BRD7, BRD9, BRIX1, BUB3, BUD31, C1QBP, C1orf35, CACYBP, CAD, CAND1, CANX, CAP1, CAPRIN1, CAPZA1, CAPZB, CARM1, CBX3, CBX5, CBX8, CCAR1, CCAR2, CCDC124, CCDC137, CCDC47, CCDC59, CCDC86, CCNT1, CCT2, CCT3, CCT4, CCT5, CCT6A, CCT7, CCT8, CDC40, CDC5L, CDC73, CDCA7, CDCA8, CDK1, CDYL, CDYL2, CEBPZ, CENPA, CENPC, CENPV, CFL1, CGAS, CHAF1B, CHD4, CHEK1, CHEK2, CHERP, CHLSN, CHTOP, CIRBP, CKAP5, CLASP1, CLIC4, CLINT1, CLIP2, CLP1, CLTC, CLUH, CMAS, COIL, COPA, COPB1, COPB2, CORO1A, CORO1C, CPSF1, CPSF7, CRNKL1, CRYZ, CS, CSDE1, CSE1L, CSNK1A1, CSNK2A1, CSNK2A2, CTCF, CTPS1, CUL3, CUL4A, CWC25, CYFIP2, CYLD, DAP3, DARS1, DAZAP1, DCAF13, DDB1, DDB2, DDOST, DDX1, DDX11, DDX17, DDX18, DDX19B, DDX21, DDX23, DDX24, DDX27, DDX31, DDX39A, DDX39B, DDX3X, DDX3Y, DDX41, DDX43, DDX46, DDX47, DDX49, DDX5, DDX50, DDX52, DDX54, DDX56, DDX6, DECR1, DEK, DENND3, DHX15, DHX16, DHX29, DHX30, DHX33, DHX36, DHX37, DHX38, DHX9, DIAPH1, DIMT1, DIS3, DIS3L, DKC1, DNAJA1, DNAJA3, DNAJC13, DNAJC2, DNAJC8, DNMT1, DNMT3B, DNTTIP2, DOCK10, DOCK2, DOCK8, DPYSL5, DRG1, DROSHA, DSG1, DSP, DYNC1H1, EBNA1BP2, EEF1A1, EEF1B2, EEF1D, EEF1G, EEF2, EEFSEC, EFTUD2, EHD1, EHD4, EIF2AK2, EIF2B4, EIF2D, EIF2S1, EIF2S2, EIF2S3, EIF2S3B, EIF3A, EIF3B, EIF3C, EIF3D, EIF3F, EIF3I, EIF3L, EIF4A1, EIF4A2, EIF4A3, EIF4G1, EIF4G2, EIF5A, EIF5A2, EIF5AL1, EIF5B, EIF6, ELAVL1, EMC1, EMD, EMG1, EML4, ENDOG, ENO1, EPHB6, EPPK1, EPRS1, EPS8, ERCC1, ERCC4, ERCC5, ERCC6, ERCC6L2, ERH, ESYT1, ETF1, EWSR1, EXOG, EXOSC10, EXOSC3, EXOSC4, EXOSC6, EXOSC9, EZR, FAM120A, FAM120B, FANCA, FANCD2, FANCG, FANCI, FANCL, FANCM, FARSA, FARSB, FASN, FBL, FBXO31, FCF1, FEN1, FIP1L1, FKBP3, FKBP4, FLG2, FLII, FLNA, FMC1, FMNL1, FMR1, FN1, FNBP1, FRG1, FSCN1, FTSJ3, FUBP1, FUBP3, FUS, FXR1, G3BP1, G3BP2, GADD45A, GAPDH, GAR1, GARS1, GART, GCN1, GEMIN5, GFPT1, GIGYF2, GLE1, GLI2, GNAI2, GNAI3, GNB1, GNB2, GNL2, GNL3, GNL3L, GOLGA2, GPATCH4, GRSF1, GRWD1, GTF2B, GTF2F1, GTF2I, GTPBP4, H1-0, H1-1, H1-10, H1-2, H1-3, H1-5, H2AC11, H2AC12, H2AC14, H2AC18, H2AC20, H2AC25, H2AC4, H2AC6, H2AC7, H2AJ, H2AX, H2BC1, H2BC12, H2BC13, H2BC14, H2BC15, H2BC18, H2BC5, H2BC9, H3C15, H4C1, H4C8, HADHA, HADHB, HARS1, HBS1L, HCFC1, HDAC1, HDAC2, HDAC8, HDLBP, HEATR1, HELLS, HLA-A, HLA-DQB1, HLA-DRB1, HMGB1, HMGB2, HMGN2, HMGN3, HNRNPA0, HNRNPA1, HNRNPA1L2, HNRNPA2B1, HNRNPA3, HNRNPAB, HNRNPC, HNRNPCL1, HNRNPD, HNRNPDL, HNRNPF, HNRNPH1, HNRNPH2, HNRNPH3, HNRNPK, HNRNPL, HNRNPLL, HNRNPM, HNRNPR, HNRNPU, HNRNPUL1, HNRNPUL2, HP1BP3, HRAS, HRNR, HSD17B12, HSD17B4, HSP90AA1, HSP90AB1, HSP90B1, HSPA1A, HSPA4, HSPA5, HSPA8, HSPA9, HSPB1, HSPD1, HSPH1, HUWE1, HYOU1, IARS1, IDH2, IFI16, IGF2BP1, IGF2BP3, IK, ILF2, ILF3, IMMT, IMP3, IMP4, IMPDH2, INCENP, INO80, INPP5D, IPO5, IPO9, IRF4, ISG20L2, KARS1, KAT8, KCNK1, KDM6B, KHDRBS1, KHSRP, KIF22, KIF23, KIF2A, KIF5B, KIFC1, KMT2A, KNOP1, KPNA2, KPNB1, KPRP, KRAS, KRI1, KRR1, KTN1, LARP1, LARP4B, LARS1, LBHD1, LBR, LCP1, LDHA, LEO1, LETM1, LIG3, LLPH, LMNA, LMNB1, LMNB2, LOC102724334, LONP1, LRPPRC, LRRC47, LRRC59, LSM14A, LSP1, LTV1, LUC7L2, LUC7L3, LYAR, MACF1, MACROH2A1, MAGOH, MAGOHB, MAK16, MAP1S, MAP4, MAP4K1, MAPRE1, MARS1, MAT2A, MATR3, MBD2, MBNL1, MCM2, MCM3, MCM4, MCM5, MCM6, MDC1, MDM2, MDM4, ME2, MED19, MEPCE, METAP2, METTL3, METTL8, MFAP1, MKI67, MND1, MNDA, MORF4L1, MOV10, MPG, MPHOSPH10, MRC1, MRE11, MRPL12, MRPS7, MRTO4, MS4A1, MSH2, MSH3, MSH6, MSN, MTA2, MTDH, MTF1, MTHFD1, MTHFD1L, MTREX, MUS81, MYBBP1A, MYCN, MYH9, MYL12A, MYO1C, MYO1E, MYO5A, MYO9B, NAA25, NACA, NAP1L1, NAP1L3, NAP1L4, NARS1, NAT10, NCAPD2, NCAPG, NCAPH, NCBP1, NCF1, NCF2, NCKAP1L, NCOA5, NDUFA9, NDUFS1, NDUFS2, NFAT5, NFKB1, NFKB2, NGDN, NHP2, NIFK, NKAP, NKAPL, NKRF, NLE1, NLRP3, NMT1, NOC3L, NOC4L, NOL10, NOL11, NOL12, NOL6, NOL7, NOLC1, NONO, NOP10, NOP16, NOP2, NOP53, NOP56, NOP58, NOP9, NOSIP, NPM1, NPM3, NRAS, NSA2, NSD2, NSUN2, NSUN5, NUCKS1, NUCLEOLIN, NUDC, NUFIP2, NUMA1, NUP133, NUP155, NUP205, NUP210, NUP214, NUP54, NUP58, NUP62, NUP93, NUP98, NVL, NXF1, OAS3, OGG1, OTUD6B, P4HB, PA2G4, PABPC1, PABPC4, PAF1, PAFAH1B3, PAICS, PAK1IP1, PARP1, PARP2, PCBP1, PCBP2, PCBP3, PCF11, PCNA, PDCD11, PDIA3, PDIA5, PDIA6, PDS5A, PDS5B, PEG10, PES1, PFKL, PFKP, PFN1, PGAM1, PGAM2, PGAM5, PGK1, PHB1, PHB2, PHF2, PHF5A, PHF6, PHGDH, PHIP, PIF1, PINX1, PIP4K2A, PIP5K1A, PKM, PLCG2, PLD1, PLEC, PLEKHO1, PLRG1, PMS1, PNKP, PNN, PNO1, PNPT1, POLB, POLD1, POLDIP3, POLR1A, POLR1F, POLR1G, POLR2A, POLR2B, POLR3A, POLR3G, POM121C, POP1, POT1, PPA1, PPAN, PPIA, PPIB, PPIG, PPP1CB, PPP1CC, PPP1R10, PPP2R1A, PRDX1, PRDX5, PRDX6, PRIMPOL, PRKDC, PRKRA, PRMT1, PRMT5, PRP4K, PRPF19, PRPF3, PRPF31, PRPF4, PRPF40A, PRPF6, PRPF8, PRPS1, PRPS1L1, PRPS2, PRRC2A, PRRC2C, PSIP1, PSMC1, PSMC3, PSMD2, PSMD3, PSMD6, PSME1, PSPC1, PTBP1, PTBP3, PTPN1, PTPN6, PTPRC, PUF60, PUM1, PUM3, PWP1, PWP2, PYCR1, PYM1, QARS1, RAB10, RAB11A, RAB13, RAB15, RAB1A, RAB1B, RAB35, RAB7A, RAB8A, RAB8B, RAC1, RAC2, RAC3, RACK1, RAD1, RAD18, RAD50, RAD51, RAD52, RAD9A, RAE1, RAI1, RALY, RAN, RANBP2, RAP1A, RAP1B, RARS1, RASAL3, RAVER1, RB1, RBBP4, RBBP6, RBBP7, RBM10, RBM12B, RBM14, RBM15, RBM22, RBM25, RBM26, RBM27, RBM28, RBM3, RBM34, RBM39, RBM4, RBM4B, RBM5, RBM8A, RBMX, RBMX2, RBMXL1, RCC2, RCL1, RDX, RECQL, RECQL4, RECQL5, REXO4, RFC1, RFC3, RFC4, RFC5, RFTN1, RIGI, RIOX1, RNASEH1, RNASEH2A, RNASEH2B, RNASEH2C, RNF168, RNF2, RNF213, RNGTT, RNH1, RNPS1, RPA1, RPA2, RPA3, RPF1, RPF2, RPL10A, RPL11, RPL12, RPL13, RPL13A, RPL15, RPL17, RPL23, RPL23A, RPL24, RPL26, RPL27, RPL3, RPL30, RPL38, RPL4, RPL5, RPL6, RPL7, RPL7A, RPL9, RPLP0, RPLP2, RPN1, RPN2, RPRD1B, RPRD2, RPS10, RPS11, RPS12, RPS13, RPS14, RPS15, RPS15A, RPS16, RPS17, RPS18, RPS19, RPS2, RPS24, RPS25, RPS27A, RPS3, RPS3A, RPS4X, RPS5, RPS6, RPS7, RPS8, RPS9, RPSA, RRBP1, RRP1, RRP12, RRP15, RRP1B, RRP7A, RRP8, RRP9, RRS1, RSBN1, RSL1D1, RSL24D1, RTCB, RTEL1, RTRAF, RUVBL1, RUVBL2, SAFB, SAFB2, SAMD9, SAMHD1, SAP130, SARNP, SARS1, SART1, SART3, SCAF1, SCYL1, SCYL2, SEM1, SENP3, SEPTIN1, SEPTIN2, SEPTIN6, SEPTIN7, SEPTIN9, SERBP1, SERPINB9, SET, SETX, SF1, SF3A1, SF3A3, SF3B1, SF3B2, SF3B3, SF3B6, SFPQ, SFXN1, SH3KBP1, SIN3A, SIRT7, SKIC2, SKIC3, SLC25A11, SLC25A12, SLC25A13, SLC25A3, SLC25A5, SLC25A6, SLC45A2, SLIRP, SLTM, SLU7, SMAP2, SMARCA2, SMARCA4, SMARCA5, SMARCAL1, SMARCC1, SMC1A, SMC3, SMC4, SMC6, SMCHD1, SMN1, SMNDC1, SMU1, SND1, SNIP1, SNRNP200, SNRNP40, SNRNP70, SNRPA1, SNRPB, SNRPC, SNRPD1, SNRPD2, SNRPD3, SNRPE, SNRPF, SNRPG, SNRPN, SNU13, SNW1, SON, SP1, SP110, SPOUT1, SPTAN1, SPTBN1, SQSTM1, SRBD1, SRP14, SRP68, SRP72, SRP9, SRPK1, SRPK2, SRPRA, SRPRB, SRRM1, SRRM2, SRSF1, SRSF10, SRSF11, SRSF2, SRSF3, SRSF4, SRSF5, SRSF6, SRSF7, SRSF9, SSB, SSBP1, SSRP1, STAG1, STAG2, STAT1, STAU1, STAU2, STIP1, STK10, STOML2, STRAP, STRBP, STT3A, STT3B, SUPT16H, SUPT5H, SUPT6H, SUPV3L1, SURF6, SUV39H1, SYNCRIP, TAF15, TAOK3, TAP1, TARBP2, TARDBP, TARS1, TARS3, TBC1D10B, TBL3, TCEA1, TCERG1, TCOF1, TCP1, TDRD3, TENT4B, TERF1, TERF2, TERT, TFAM, TFG, TFRC, THOC1, THOC2, THRAP3, THYN1, TIAL1, TLN1, TMEM214, TMPO, TNFAIP2, TNIK, TNRC6B, TOP1, TOP2A, TOP2B, TOP3B, TP53, TPI1, TPR, TPX2, TRA2A, TRA2B, TRAF1, TRAIP, TRAP1, TRDMT1, TREX1, TRIM25, TRIM26, TRIM28, TRIP4, TRMT2A, TSLIG3A, TSLIG3B, TSR1, TTF1, TTK, TUBA1B, TUBB, TUBB4B, TUBG1, TUFM, TXLNA, U2AF1, U2AF2, U2SURP, UBA1, UBAP2, UBAP2L, UBE2B, UBTF, UFL1, UHRF1, UPF1, UPF3B, UQCRC2, USP10, USP36, USP39, USP42, USP7, UTP11, UTP14A, UTP15, UTP18, UTP23, UTP4, UTP6, VAPA, VARS1, VASP, VCP, VDAC1, VDAC2, VDAC3, VIM, VRK1, WARS1, WAS, WASF2, WDHD1, WDR12, WDR3, WDR33, WDR36, WDR43, WDR46, WDR55, WDR6, WDR74, WDR75, WRN, XAB2, XPO1, XRCC5, XRCC6, XRN1, XRN2, YARS1, YBX1, YBX3, YLPM1, YTHDC1, YTHDC2, YTHDF2, YTHDF3, YWHAE, YWHAG, YWHAQ, YWHAZ, ZBTB24, ZC3H11A, ZC3H15, ZC3HAV1, ZCCHC17, ZFR, ZMYND11, ZNF207, ZNF280C, ZNF326, ZNF346, ZNF512, ZNF593, ZNF598, ZNF616, ZNF668, ZNF800, ZPR1

Column: DataSheet4.csv--Gene
Genes (81): ADAR, AQR, ATAD5, ATR, ATXN2, AURKA, BLM, BRCA1, BRCA2, BRD4, BUB3, CARM1, CDCA7, CLP1, DDX1, DDX11, DDX19B, DDX21, DDX43, DDX5, DHX9, DNMT3B, EP400, EXOSC10, FAM120B, FANCA, FANCD2, FANCM, FMR1, FUS, HELLS, HNRNPU, KAT8, KDM6B, LMNA, MDM2, MRE11, MTREX, NABP1, NABP2, NFAT5, NUCLEOLIN, PCF11, PHF2, PIF1, PNPT1, POT1, PPP1R10, PRMT5, RAD51, RBM8A, RNASEH1, RNF168, RNF2, RNGTT, RNH1, RNPS1, RPA1, RPA2, RPA3, RTEL1, SAP130, SF3A3, SFPQ, SIN3A, SMN1, SRPK2, SRSF1, SRSF2, SUPV3L1, TARDBP, TCEA1, TERF2, THOC1, TOP1, TP53, WAS, WDR33, WRN, ZNF207, ZPR1
